Paper: PMC10905792
Gene lists read by software from the paper's tables and supplementary files (Rummagene). Names were converted to human gene symbols, whatever the organism studied; row order is not kept.

Column: 40246_2024_Article_589.nxml-Table_2-Gene
Genes (7): TSPAN12, FZD4, KIF11, NDP, ZNF408, CTNNB1, LRP5
